Paper: PMC12037681
Gene lists read by software from the paper's tables and supplementary files (Rummagene). Names were converted to human gene symbols, whatever the organism studied; row order is not kept.

Column: 10555_2025_Article_10264.nxml-Table_1-Lactyltransferase_writers
Genes (5): AARS1, KAT5, KAT7, SIRT1, SIRT2
